Paper: PMC12822916
Gene lists read by software from the paper's tables and supplementary files (Rummagene). Names were converted to human gene symbols, whatever the organism studied; row order is not kept.

Column: NIHMS2132750-supplement-2.xlsx-rna_signature_3e_hypoxia-gene
Genes (31): ABHD4, ARMC10, ARRDC4, B4GALNT1, BIRC3, CABLES2, CCN1, CLIP2, DNAJC22, EIF3E, EIF4EBP2, EIF5, ETNK2, GPR180, JDP2, KCNS3, KCTD9, KLF4, LIN7C, P2RY6, PIK3R1, PLXND1, POLR3C, SACK1D, SLC35D1, SLC7A2, TCEAL3, TGFBR1, TIPARP, TTC38, TXNIP

Column: NIHMS2132750-supplement-2.xlsx-rna_signature_3d_hypoxia-gene
Genes (25): ARPC3, ARRDC4, B4GALNT1, BIRC3, BMP8B, CCN1, CCNG1, COMMD8, COXFA4L3, EIF3D, ELOVL7, EPAS1, IGFBP3, LAMC2, MEMO1, MXD1, NUAK2, POLR2M, PTS, SCML2, SNTA1, TIPARP, TPGS2, TRIM26, ZDHHC20
